Gene lists read by software from the paper's tables and supplementary files (Rummagene). Names were converted to human gene symbols, whatever the organism studied; row order is not kept.

Genes (6): C2 C4A C3 C5 C6 C7
Column: main.nxml--Index
Caption: 2. This cluster (referred as C1) is located in the left precentral gyrus (PreCG) (**Table 2**)  Cortical clusters showing significant differences in cortical thickness between the patients with nasopharyngeal carcinoma in the before radiotherapy (pre-RT) group, after radiotherapy (post-RT-ED) group of the early-delayed stage, and the after radiotherapy group (post-RT-LD) of the late-delayed stage in this study. Clusters were obtained using Monte Carlo simulation with a threshold of p < 0.05, to provide cluster-wise correction for multiple comparisons. The cluster-wise p-value corresponds to the peak vertex showing greatest statistical difference within a cluster. Abbreviations: PreCG, precentral gyrus; PoCG, postcentral gyrus; cMFC, caudal middle frontal cortex; bSTS, bank of the superior temporal sulcus; MTC, middle temporal cortex; STC, superior temporal cortex; IPC, inferior parietal cortex; SMG, supramarginal gyrus; ICC, isthmus of the cingulate cortex; PreCUN, precuneus; LOC, lateral occipital cortex; ITC, inferior temporal cortex; FFG, fusiform gyrus; LING, lingual gyrus; SPC, superior parietal cortex; CUN, cuneus; SFC, superior frontal cortexyC1C2C3C4C5C6C7C8

Paper: PMC5357686
